Paper: PMC8748495
Gene lists read by software from the paper's tables and supplementary files (Rummagene). Names were converted to human gene symbols, whatever the organism studied; row order is not kept.

Column: 41598_2021_4126_MOESM2_ESM.xlsx-Suppl_table_2C-SYMBOL
Caption: Supplementary Information 2
Genes (339): ACADS, ACP5, ACSBG1, ADA, ADARB1, ADCY3, ADCY7, ADGRE2, AHNAK, AIFM2, AK7, AKAP7, AMER1, AMFR, AMOTL1, ANGEL1, ANKRD18B, ANKRD52, ANXA5, AP2A1, APBB1IP, APOL3, ARHGAP18, ARHGAP26, ARHGAP6, ARHGEF3, ASS1, ATAT1, ATP2A3, ATP8B2, ATP9A, BACE2, BCAM, BCAR1, BCL11A, BMAL1, BPNT1, BSPRY, BZW2, C11orf21, C1QA, C1QB, C1orf116, C1orf21, C9orf78, CA1, CA3, CAMKMT, CAPG, CAPN5, CAPRIN2, CARM1, CBFB, CBLL1, CCDC68, CCND2, CD163, CD44, CD74, CDYL2, CEP55, CLDN11, CLSTN3, CMIP, COTL1, CPLANE1, CPM, CRACR2A, CRHBP, CRLS1, CSDC2, CSGALNACT1, CTDSPL, CTSS, CYBRD1, CYTL1, DAPK1, DCUN1D4, DEDD2, DEF6, DENND1A, DENND5A, DGAT2, DGKA, DHRS11, DHRS13, DHTKD1, DOCK11, DOK3, DST, ELF4, EMP2, EPB41L2, EPOR, ESPN, FADS1, FAM216A, FAM78A, FAM89A, FLVCR1, FOXK1, FRY, FSCN1, FYCO1, FYTTD1, G0S2, GAL, GASK1B, GDPD1, GIPC2, GLIPR2, GMFG, GPNMB, GRAMD4, GSKIP, GSPT1, GYS1, HBE1, HBG1, HBG2, HBZ, HCCS, HEMK2, HERC2, HLA-DPA1, HLA-DPB1, HLA-DRA, HLA-DRB1, HLA-E, HOMER2, HOOK1, HSPD1, ID1, IFITM2, IL18, IL2RB, IQGAP2, ITGA5, KBTBD6, KCNK6, KIAA0930, KIAA1671, KIF3C, KIF9, KLHDC8B, KLHL18, KREMEN1, KRT1, KRT19, LAMA5, LAMB3, LAMC1, LBHD1, LGALS9, LITAF, LMO4, LPCAT4, LRP1, LRP10, LRP8, LRRC8C, LXN, LYRM7, MAL, MAMLD1, MAN2B2, MAOA, MAP4K2, MAP7D3, MAPRE3, MARVELD2, MCOLN1, MED17, MICAL1, MKNK2, MLEC, MPZL1, MRC2, MST1, MTSS1, MTX3, NABP1, NBPF3, NDRG1, NDST1, NECTIN1, NEDD4L, NEU3, NIN, NLN, NOL4L, NSUN3, NT5DC2, NTAN1, NUDT15, OBSCN, OGFRL1, OLFML2B, ORAI2, ORMDL3, OSBPL5, OSER1, OSM, P2RY1, P2RY8, PACRGL, PALLD, PAM, PARD3, PCDH1, PCSK6, PDP2, PEAR1, PER1, PGM2, PHETA1, PHETA2, PINK1, PIP4P2, PITX1, PJA1, PKDCC, PLEK2, PLOD3, PNMA1, PNPLA6, PPM1H, PPP2R2A, PPP4R1, PRDX2, PREX1, PRKCB, PRKX, PRRG4, PRX, PSTPIP2, PTPRH, PTPRJ, PUS7, QSOX2, RAB27B, RAC2, RASGRP3, RASSF7, RBFOX2, RGS16, RGS3, RNF182, RPIA, RRAGC, RUBCN, RUNX3, S100A11, SAMD4A, SCPEP1, SEC23A, SEMA4B, SEMA7A, SERPINH1, SGK1, SH3BGRL2, SH3BGRL3, SHLD2, SLC16A1, SLC25A15, SLC29A2, SLC2A14, SLC35E3, SLC38A5, SLC39A14, SLC41A1, SLC7A6, SLC9B2, SMPX, SMTN, SNX22, SPATA20, SPINT2, SPON2, SPTLC2, SRGN, STARD8, STAT6, STEAP3, STK32B, STMN3, SUOX, SUSD1, SYBU, SYK, SYNGAP1, TAC3, TAP2, TCEAL4, TCF3, TES, TFPI, TGM2, TIMP3, TLN2, TMEM164, TMEM185B, TMUB2, TNFRSF1A, TNFRSF21, TNK2, TNRC18, TNXB, TPM4, TRAF5, TRIM14, TSC22D3, TSKU, TSPAN32, TUBB6, UBA5, UBALD1, UBE2Q2, UBXN8, UNC119B, UNC13A, USP13, VIM, WARS1, WDR12, WDR3, WDR91, WNT5B, WRNIP1, XYLT2, YBX3, YES1, ZBTB16, ZBTB24, ZFP36, ZNF385A, ZNF512B, ZNF641, ZNF653
